Source: Rummagene, which extracts columns of genes from supplementary tables. Genes are given as human symbols even where the study used another organism, and not in the table's order.

Genes (10): KPNB1, CALML3, PSMA1, SERPINB4, PEBP4, CLC, PRDX5, GLO1, SDF4, ITGAM
Column: Table_2.XLSX-Proteins-Gene_name
Caption: Click here for additional data file

Paper: PMC7586306
